Paper: PMC12277809
Gene lists read by software from the paper's tables and supplementary files (Rummagene). Names were converted to human gene symbols, whatever the organism studied; row order is not kept.

Column: Table1.docx-0-Gene_symbol
Genes (17): RBMX, IGFBP2, IGFBP3, YTHDF2, IGFBP1, RBM15B, YTHDC1, YTHDF3, LRPPRC, YTHDF1, RBM15, ALKBH5, YTHDC2, WTAP, FMR1, METTL3, ZC3H13

Column: Table5.docx-0-Gene_symbol
Genes (79): DNMT3B, PLCB2, CD93, SS18L2, STAMBPL1, TSPO, BATF, CD300A, CILP2, IBSP, EDNRA, RGS16, MKNK2, GPR65, ADAMTS4, FCN3, SYTL1, RHPN1, ELK1, PGF, PCBP3, OLFML2B, GNG2, BCR, TTLL12, ENPEP, EPB41L4A, PSMB1, IQGAP3, SLC25A14, CETP, KCNF1, C5AR1, SOCS3, IFI30, ABI3, PVR, ANGPT2, SNAI1, STC2, ULK3, CRADD, MED11, DYSF, CD300LF, MPP1, RAD54L, NCAM2, IL6, FLII, DKC1, FAM50A, CALCRL, SAAL1, IRAK1, ZMAT5, NUP85, CD14, CHST1, MPI, SDS, GLA, SLC2A3, GPR4, ITGB1BP2, BCL6B, MS4A7, SNAP25, SEC14L2, FANCB, SMYD3, CCDC90B, TM4SF18, MTHFD2, RGS4, ESM1, ABCD1, PCDH12, GADD45G
